Paper: PMC8521071
Gene lists read by software from the paper's tables and supplementary files (Rummagene). Names were converted to human gene symbols, whatever the organism studied; row order is not kept.

Column: fnut-08-715183.nxml--Unnamed_0
Caption: at −80 °C until use. To quantify the expression of the genes reported in **Table 4**  Primers for qRT-PCR analysis on murine liver tissuesα-SMACOL1A1IL6IL10IL23CXCL2CXCL12β-actin
Genes (5): CXCL2 IL10 CXCL12 IL6 COL1A1
